Paper: PMC12263358
Source: Rummagene, which extracts columns of genes from supplementary tables. Genes are given as human symbols even where the study used another organism, and not in the table's order.

Column: Table1.xlsx-Table_S4-Unnamed_1
Genes (28): AIF1, IL17A, ACTN4, ABCD1, B3GAT1, ABAT, ACADM, CD70, CREB5, CYP27A1, ABHD3, CD22, ADAMTS3, BTN2A2, AIM2, ACAP1, ASGR2, AICDA, CCL3L1, ASB2, ACP5, ADAM28, CBX6, AKT3, CCR2, GIPR, ADRM1, ATM

Column: Table1.xlsx-Table_S4-Unnamed_2
Genes (27): CASP3, CD72, CDK5R1, C1QC, DAB2, ADAM12, CYBB, CD101, CD180, DDX55, AHCYL1, APOL3, BIRC3, CCL1, CFP, CDA, AQP9, CSRP2, CCNA2, AHSA1, SMCO4, IL17RA, AHNAK, CD14, CPA3, TBX21, AXL

Column: Table1.xlsx-Table_S4-Unnamed_3
Genes (27): ADCY9, C5orf15, DDX17, ADAM8, CMA1, CD109, BTN3A2, CLEC5A, ASGR1, CD79B, NIBAN3, DAPK1, CAPG, CASQ1, CD2, CDKN3, BST2, BRIP1, IRAG2, ARHGAP10, C1GALT1C1, C2CD4A, ALDH1A2, PDCD1, CCL14, DYRK2, CHST15

Column: Table1.xlsx-Table_S4-Unnamed_4
Genes (28): C2CD4B, AHCYL2, FOXP3, S100A12, CD86, FOSB, CDH2, CCL23, RPL37A, CCT6B, F13A1, BCL6, BLK, ATP10D, CD300E, CDHR1, DLC1, AQP3, CCL3L3, CCL20, C1orf54, HIGD1A, CLCN5, ALDH3A2, CTSG, FCRL1, CNPY3, CD1D

Column: Table1.xlsx-Table_S4-Unnamed_5
Genes (28): ALDH9A1, CARD8, ENPP1, CXCR4, CD37, CCL4, ALCAM, UPK3A, CD19, CRTAM, IDH3A, CD200, RRP12, ITGA4, APOBEC3A, CD207, C3AR1, CA2, DARS1, DNAJC12, NOTCH3, CCL26, CNPY4, FCRL3, FCER1G, PGGHG, ARHGAP15, DCAF12

Column: Table1.xlsx-Table_S4-Unnamed_6
Genes (28): IL3RA, ALOX15, B3GALNT1, CD300LB, BMI1, GPR183, CCL5, FCER1A, CD83, DYNLL1, DOCK9, FCGR3B, FCRL5, CCL18, CASP5, CD3D, AKR7A3, CPM, CSF2RA, CCR5, MS4A1, CREB1, ACTG1, L1CAM, FCGR2A, DUSP6, CD302, DRC2

Column: Table1.xlsx-Table_S4-Unnamed_7
Genes (28): TNFRSF17, FCGR2B, BZW2, CRTC2, ANXA5, GNAI1, FCN1, LIPA, ATP5F1B, CD84, CD3E, CD209, AMT, CNR1, GPRC5C, MAGED1, MMP25, BBS12, FCRLA, CEACAM3, GPR137B, CD160, CCNB1, CTSZ, FGF7, EXOSC9, FCRL4, NR4A3

Column: Table1.xlsx-Table_S4-Unnamed_8
Genes (26): MYC, IL17C, GRIN1, ATP6V1B2, CD63, NUCB2, ATP5MG, FKBP4, CD55, HAL, CD33, BST1, ST3GAL6, EZH2, CD3G, LRP1, FCGR3A, FTL, CCR7, ARL1, FGF2, CRTC3, CXCL1, HDAC9, CNR2, LAMP3

Column: Table1.xlsx-Table_S4-Unnamed_9
Genes (28): DUSP2, INKA2, HDGFL2, GPR18, GDE1, CSF2, NRP2, OFD1, CD69, EIF1, COL4A1, CYTH1, GLUD1, LRRC42, CD151, HLA-E, FERMT3, IL17F, HSPA6, DEPDC5, ATP6V1A, HLA-DQA1, ATIC, RUNX2, GNG7, CFLAR, CD36, CFL1

Column: Table1.xlsx-Table_S4-Unnamed_10
Genes (28): MARCO, KLRC1, CEBPA, DAZAP2, MICAL3, GM2A, CMKLR1, EIF4A1, CD47, DAXX, ATP5F1A, CDK5, PORCN, CYLD, OSBPL1A, OGT, KRT86, IL17RC, ESCO2, SORL1, FFAR2, IL34, ITGA9, BCL2L1, HVCN1, CD8A, GPSM3, PDE6C

Column: Table1.xlsx-Table_S4-Unnamed_11
Genes (28): CD48, MMP12, PDE4B, NCOA4, ADA2, ELMO2, PKD2L2, SOX5, FUT4, DGKH, PSMC4, RUBCN, IL10RB, FPR1, MAK, CETN3, DAPP1, ETS1, SPIB, CAPZA1, GUSB, C1QB, MLST8, IL18BP, RNASE3, PDIA4, CTBS, IL17RE

Column: Table1.xlsx-Table_S4-Unnamed_12
Genes (27): UPP1, SNURF, CLEC10A, FCRL6, KLRF1, S100A4, NEFL, CD52, DLL4, SERTAD2, CSE1L, STAT5A, ICAM2, IL23A, ELMOD3, CXCR1, LILRA5, FPR2, GPR65, PHLDA1, HLA-DOB, IL4R, NCF1, MNDA, EXO1, IL1RN, FYN

Column: Table1.xlsx-Table_S4-Unnamed_13
Genes (26): FLT3LG, FRAT2, IL32, ILDR1, PDGFRL, ITGAL, CLEC4A, HIVEP2, EXOC6, STAT5B, STEAP4, IL5RA, RDX, SIRPA, NOL11, PLA2G4A, IL21R, DPYD, CD53, ENTPD5, GEMIN6, GLIPR1, LGALS1, SPCS3, MRC1, SIGLEC8

Column: Table1.xlsx-Table_S4-Unnamed_14
Genes (28): RRAGD, P2RY14, PNOC, CD59, SLC6A4, TLR9, MGAM, IARS1, RAB27B, GNLY, METTL21A, KIR2DS1, LONRF3, GPR27, ITGAM, NTRK1, GSS, CCNA1, P2RY10, PTGS1, MARCKSL1, LAMP2, MS4A6A, CSF1R, GZMM, MAPK7, ERBB3, TMED2

Column: Table1.xlsx-Table_S4-Unnamed_15
Genes (27): RBMS3, LILRB5, F11R, RARA, ITK, SH2D6, HAPLN3, BTNL8, TACSTD2, MBP, PARVG, CD6, GPT2, DACH1, FCRL2, PELO, KLHL7, IFITM2, CEACAM8, KIR2DS2, PTGS2, ENG, REPS1, CTSS, SP100, C5AR2, TOGARAM2

Column: Table1.xlsx-Table_S4-Unnamed_16
Genes (26): SCG2, SYNM, EGR3, TXNIP, CD68, TNIP2, MMP15, CXCR2, GZMA, ITGB1, BACH2, CLIC2, PSAP, INPP5F, PLEK, FCAR, KIR2DS5, KRT80, RNASE2, NOS2, HLA-DMB, DAPK2, RNF128, KIF11, RNF125, KLRG1

Column: Table1.xlsx-Table_S4-Unnamed_17
Genes (26): ITGB2, KNTC1, PTGER2, CR2, PRSS23, GZMH, CAVIN2, CD7, HLA-DPA1, DPP4, SIGLEC1, TNFRSF10C, HSPA4, RAB38, LAMC1, TMPRSS3, COX7A2L, PNPLA6, IGF1, ADGRE3, CYRIA, PILRA, SRA1, MS4A2, ABCA1, STAP1

Column: Table1.xlsx-Table_S4-Unnamed_18
Genes (23): LRRC32, ABCB1, FASLG, TNFRSF11A, TNFRSF6B, HLA-DPB1, ITGA2B, KLF5, TAGAP, LCORL, HSPB6, PLAU, CREB3L4, GZMK, TCL1A, TMBIM6, PTGIR, BASP1, SIGLEC14, PTGES2, GATA3, CD96, NUF2

Column: Table1.xlsx-Table_S4-Unnamed_19
Genes (23): GABARAP, CFHR3, CSF1, PRC1, ADAMTS12, IGSF6, S100A8, ZCCHC2, TREM1, MC5R, IFI16, PQBP1, CSF3R, ISM2, SIGLEC6, TOX4, IL2RB, LMNB1, LSP1, BIRC5, FCGR1A, AKNA, ST8SIA4

Column: Table1.xlsx-Table_S4-Unnamed_20
Genes (21): STAB1, TAL1, HK3, CSNK2A2, TREML1, ITIH2, ANK1, ARHGAP25, S100A9, PSAT1, UBA52, LCK, FN1, CDC25C, CHRM3, SLC18A2, TEX264, LIME1, MICA, NDUFB9, GPX1

Column: Table1.xlsx-Table_S4-Unnamed_21
Genes (20): VNN1, CDC7, FSTL1, ANKRD22, CSTA, TFEC, ULBP1, KRT23, KDM4C, CCL21, RGS1, NCAM1, MPL, LTK, MPZL1, IKZF1, RHOA, CLEC7A, PKM, AMPD2

Column: Table1.xlsx-Table_S4-Unnamed_22
Genes (18): FABP1, NKG7, KIR2DS4, RTKN2, FES, TIPIN, FUCA1, COL23A1, NCR2, SLC25A37, B3GALT2, CD27, SFXN3, CSTB, CLTB, PROK2, NFKBIA, CENPF

Column: Table1.xlsx-Table_S4-Unnamed_23
Genes (18): CTPS1, TPK1, SAMSN1, FABP5, TNFSF14, PIK3IP1, NRP1, RALB, COL4A4, NPL, GBP3, C1orf162, CAMTA1, CD38, SETD7, CXCR6, KIRREL3, SIRPG

Column: Table1.xlsx-Table_S4-Unnamed_24
Genes (17): CCR9, GLS2, RETNLB, CTSD, FADD, PTRH2, FZD2, SMAD4, DHFR, CLEC17A, UQCRB, SDCBP, SELL, SIK1, COL5A3, TREML4, PDCD1LG2

Column: Table1.xlsx-Table_S4-Unnamed_25
Genes (17): MFAP3L, TRIB2, RNF141, GASK1B, STX4, TRAT1, NFATC2IP, FST, PDCD6, USP9Y, EVI5, DAB1, VNN2, CLEC9A, GRB2, CD40, TIMM13

Column: Table1.xlsx-Table_S4-Unnamed_26
Genes (14): LST1, PRDX1, MICB, GATA2, XPO6, TRADD, DLEU7, ZAP70, HNMT, SEC14L1, WIPF1, MINPP1, GSTA4, PTGDR2

Column: Table1.xlsx-Table_S4-Unnamed_27
Genes (13): ZCRB1, BCL2, KIR2DL1, MSRB1, VIM, IFT80, DOC2B, RPS24, SLC15A3, RAE1, GMPR, HELLS, CLEC4C

Column: Table1.xlsx-Table_S4-Unnamed_28
Genes (11): RPS7, CDC5L, HDC, RAET1E, CD4, EMP3, XRCC6, TNFAIP2, IL26, EMP1, KIR2DL3

Column: Table1.xlsx-Table_S4-Unnamed_29
Genes (10): LAIR2, SIGLEC7, FGF18, RPS9, KIR3DL1, CD300LF, NME8, F12, HEY1, UBD

Column: Table1.xlsx-Table_S4-Unnamed_30
Genes (9): KIR3DL2, ABTB1, FURIN, FRMD4A, FUT5, HOXA1, ACTR3, SIGLEC9, DBNL

Column: Table1.xlsx-Table_S4-Unnamed_31
Genes (9): RAB1A, HS2ST1, NCR1, CRYBB1, KLHL21, CCL13, TYRO3, FZR1, GAB3

Column: Table1.xlsx-Table_S4-Unnamed_32
Genes (7): CHST12, SLA, GATM, HS3ST1, HRH1, FOSL1, PHRF1

Column: Table1.xlsx-Table_S4-Unnamed_33
Genes (7): IGFBP5, CLIC3, GFPT2, TSLP, HLA-DQA2, WNT5B, BCL11B

Column: Table1.xlsx-Table_S4-Unnamed_34
Genes (6): CDH3, IVNS1ABP, KANK2, SIGLEC5, SLC7A7, GPR25

Column: Table1.xlsx-Table_S4-Unnamed_35
Genes (6): SLAMF9, LDB3, GREM2, SPP1, MYL6B, KIR2DL2

Column: Table1.xlsx-Table_S7-Table_S7_Prognostic_analyses_for_differentially_expression_genes_between_FAT1_mutation_and_wild-type_subgroups
Genes (1473): CCDC198, ALKAL1, BRIX1, CARD16, CA5B, MAT2B, KIF3A, OIP5, LTA4H, MLPH, CSAG1, GGT6, VILL, TACC3, TRIM43, ZFYVE16, VAT1L, SCML1, TMEM132D, PPFIBP2, TMEM52, C5orf34, DHX58, SUSD1, NEK5, LHX9, KLRG1, FAIM2, FKBP4, CKS1B, PARP8, PRR35, SHOX2, CLK4, PLEKHH2, ZBTB18, MAGEA11, ZNF763, TRIM40, PLA1A, FTCD, PNPLA4, HEMGN, BUB1B, NPC1L1, SYTL2, LY6K, FAM161B, HOXA1, SLCO1A2, RIIAD1, FRG2C, DIS3L, MOS, EIF1AX, CADPS2, C16orf54, KLHL32, DNAH9, KCNH5, RGPD5, LY6G5C, SLC22A15, ARSD, LGALSL, TTC9B, WDR62, SPA17, ZNF19, CFAP47, SPATA18, YBX2, SEC14L6, ASPM, PTPRB, TROAP, RIBC1, CIMIP5, BEND7, ZFX, CENPU, DNALI1, MBD3L3, TEX9, CA3, ZXDA, CFI, JAG2, DLGAP5, EME1, CALU, KRTAP19-4, FOXK2, TYMS, KRT86, TNNI1, HTR4, STOX2, GALNT16, PAX9, CKAP2L, AKTIP, KBTBD4, TNFSF11, CDS1, LANCL3, CPO, CDKL2, DNAL1, FKBP10, CRIPTO, GNB1L, PLK1, TLE4, PSMG3, PEX5L, GPRIN1, EDA2R, ACKR4, HECTD2, RFPL4B, PCYT1B, TOMM40, FIG4, NFATC3, ALKAL2, SLC7A1, SHF, ARHGEF6, SPRY4, ABCA10, CRY2, POLE2, RAD51, DNAAF4, CCT6B, RAP1GAP, SIAH2, CAPN6, ECE2, SLC4A4, FRZB, ADGRF3, TPRX1, PXMP4, LRRC49, ADCY5, SEH1L, C12orf56, GPR33, GPR31, PJA2, ALPK1, KCNJ15, HMGA1, TSPY10, CYB5D2, SAPCD2, RBBP8, GJD4, WDR53, TRMO, UBXN10, PYCR1, CNKSR2, SESN3, SLC9B1, TENT2, CIMAP3, PIMREG, TPK1, RASGEF1C, NR2E1, MCM2, TMEM125, ABCA8, GPR19, POU2AF3, KLHL38, CFH, CDKN2AIP, BBIP1, AP3B2, TSPAN3, TMPRSS4, CAPS2, GNG13, SCARB2, PRRT3, IP6K3, BCLAF3, FSD2, TMEM67, GJB1, NWD1, CCNA2, ASIC3, PCDH20, CPLX1, LRFN4, ASF1B, SGCZ, SHROOM3, CEP72, SUMF1, BTD, ADGRF5, PRSS38, GTSE1, TPX2, RGS9BP, ANKRA2, FAM117A, CDH12, CAPN13, MAB21L3, PBLD, JHY, CPQ, BTNL9, CDHR3, RASL10B, KCTD14, SNORC, MAP9, CCDC171, CLRN3, KIF2C, LYPD8, ACOXL, MIA, ZNF589, CRIP3, LAMA2, SAP30L, ADGRV1, MMP20, MROH6, PVR, B4GALNT3, ZNF774, NRIP2, SEL1L3, CXCR2, NICN1, PIH1D2, HPDL, CDC25A, LGALS3BP, USH1C, IVD, KLK10, CNTNAP4, TMEM128, FMO5, HIGD1A, SCAND3, DEPDC1B, GOT1L1, KALRN, DTYMK, ESCO2, REPS2, TK1, BANK1, SCUBE2, PLK4, DMRTB1, TLR3, EPB41L4A, GLI1, GEMIN7, FGFBP2, CFAP95, NUMBL, GABRA3, SAT1, TM4SF4, CDC14A, EFCAB13, CDSN, GEMIN8, CFAP36, SF3B4, POU4F2, MAOB, KIF18B, SRD5A1, SLC9A9, SDR9C7, PREPL, CFAP61, SPC25, PPP1R3C, ABCC4, UGT1A5, ZC3H3, TCP11L2, GINS4, RAC3, NPHP1, SPAG6, PGCKA1, ADCY6, SNX1, CNPY1, CFAP300, VIT, INMT, KCNV2, CCNB2, ASPNAT, TUBB3, TMPRSS2, ADH1B, TNFSF9, IRX6, KCNA5, RLN2, STMND1, TRPV6, TSACC, KIAA0825, FBXO45, FAM81B, SEMG1, CLEC3B, ATG10, NEO1, ACCS, LZTFL1, HBG2, RNASE7, IFNA6, CHDH, NCAPG, EML5, SLC2A12, CTXN2, KIF19, FOXM1, SACM1L, TMEM50B, SOHLH2, CABYR, TCTN2, ERMAP, DMAC2L, MAST1, UBE2S, MAGEA8, POC1A, ZNF662, ZBED3, C1orf115, SLC25A1, IZUMO3, TMBIM4, PLCE1, RXRG, CREBRF, SV2C, OLIG1, TAPT1, FAM13B, CHCHD10, NOSTRIN, ZFHX4, UGT2B15, CDCA2, CMYA5, CTSO, SKA1, KLHL31, FAAH2, ITM2A, ZYG11A, GK, SPINK7, SP8, CDK5R2, XRCC2, ANO7, ZNF75D, CDH20, KRTAP6-2, CCDC81, SRR, PIGV, SH2B2, LGALS7, TMEM176A, CDCA4, KDM4E, MC5R, FGF21, SLC12A2, C9orf152, PIF1, APOBEC3H, ENPP5, CRYZ, SNX25, KIRREL3, CELA2A, LSMEM2, EIF4EBP1, DNAJB13, ZNF300, SELENOP, ENTPD3, TSPAN1, USP17L3, SYAP1, ASB15, PLXNA1, IRGC, THG1L, RPS10-NUDT3, XK, PPEF2, BIVM, SLC13A2, VWA2, NR0B2, MTUS1, PTCHD4, ACSBG1, GPR83, DIAPH3, IRX5, UGT2B7, STEAP1B, PPP1R14B, CDC25C, MAGED4, F8, MMP17, NDC1, NAALAD2, SHE, SPOCD1, CDH18, DBX1, ADAMTSL3, IL33, NUSAP1, IQCJ-SCHIP1, AADAC, XCR1, SLIT2, SH2D5, COX7B2, SORT1, PEAK1, ABCA5, KNL1, ESPL1, SYNJ2BP, PKDREJ, ENAM, PCNX2, SFTPA2, CA10, CENPL, SPACDR, IFT70A, HYKK, GBP6, FABP9, PAK3, PRDM6, CA1, NFIX, ZNF493, TYRP1, FRMD4B, DNAI1, TONSL, RAD54L, OR8B12, FBXL17, RPL3L, ANKRD42, SLC46A3, TBC1D19, IL5RA, ODF1, DYNC2LI1, GGTLC1, GOLGA8J, SSX5, ACTR3C, CLEC9A, SPACA7, MSH3, MYLK4, PINLYP, CETN3, RAD51AP1, HHAT, MDH1B, LYRM9, OR2T35, ERO1B, SBSN, CCNG1, ARB2A, ELAPOR1, ANKRD31, ST6GALNAC1, ATRX, MYF5, ENKUR, LONP2, PLXNB1, ABCC12, BRIP1, RAB9B, CHEK2, CA2, H4C4, RAD50, FBXO47, AMHR2, RBM43, CX3CR1, SLC34A2, PACRG, CASR, PIGP, KRT39, GMPR, RNF180, OLFM2, ACADL, DDX39A, IL6ST, GABARAPL2, CDKL1, ATP13A4, FAM229B, ZNF284, LRRC43, OPHN1, CCDC69, FREM2, SLAIN1, TFR2, ADH4, GLIPR1L2, AQP2, C1orf21, TRIP13, ISM2, RUMY1, TAPBPL, CACNG1, KCNQ1, CGNL1, RNF183, PTPN13, SLC3A1, ROBO2, ORC1, CES4A, KCNJ4, GRAMD1B, FGF10, USP53, POLK, RBBP7, DNAH7, SIAH3, ODAD2, TTLL8, ENO4, CLINT1, PRAME, ARHGAP42, DOP1A, MYLIP, GIN1, EFCAB12, HPGDS, CPNE7, TEX19, KRTAP19-1, OR10D3, AHRR, TNIP3, KRTAP20-4, ELSPBP1, MYZAP, NR1I3, CCNF, CDC20, SSX2B, SLC22A3, XPC, MTM1, MAMDC2, CAPSL, ZNF354B, TTK, CDC50B, FBXO15, GPR152, ZNF256, VWA3A, TSC22D2, BMP3, ZP3, FAM149A, MGP, KCNK17, PNMA8A, SCX, TMEM170A, TXNDC15, CNNM1, ANKRD62, BRCA2, CFHR2, PALM3, MED7, PRR15L, GATA6, MAGEA12, FGFR2, SDR42E1, OR6C75, ATL1, MS4A2, PSAPL1, LY75-CD302, CBR4, AK8, ZNF526, PHYHD1, CYP4X1, ABHD6, SSC4D, SLC44A3, DTWD2, CDC45, SIAE, MCM10, CYLD, CYP39A1, PHACTR1, C4B, NRAP, DYNC1LI2, PAGE5, KIF14, VNN2, RSPO1, CFAP221, ALYREF, TDRD10, CASQ2, FLNC, THAP6, CPA3, THTPA, TFPI, SLC47A1, TNNT1, ZNF695, DRC11, AKAP3, ZNF429, CLUL1, TNP1, CADM3, SLCO1B3, ANO5, SCN7A, TUBA3C, CDT1, CDK1, PHKB, FMO2, L3MBTL4, ARID3A, EFHB, NOMO3, PTCH1, POLQ, RPL39L, WDR35, DGLUCY, LSAMP, GPRIN3, PCGF5, ACTL7B, PBX1, TTLL7, STOM, SH2D4B, SNRPD1, VPS13C, FAM47E, TSPAN31, ASAH1, HHIPL2, SARAF, TIGD4, MYOCD, MYOZ1, IGSF23, TK2, PRELID3A, PIK3IP1, MATN3, TEKT2, CFHR1, HYDIN, NSUN2, CANX, ST8SIA6, ANGPTL5, HYCC1, DPP6, CDCA8, AKAP7, RASA1, PRKD1, LGALS14, CKM, MDM2, MED10, ZNF572, SERP2, ARSH, PLK5, HIPK4, PRC1, P2RY14, LHFPL1, HASPIN, HSD17B8, SSX1, ALDH5A1, ABI3BP, TRIM22, LRMDA, DLX3, SUCLG2, RECQL4, ZFP2, KDELR3, ARHGAP11A, ADD3, CFAP91, RASEF, RSPH4A, EIF4E3, TRAIP, TCERG1L, EFCAB6, LMOD3, CYSLTR1, HLA-DOB, GCNT1, MAP6, FSCN1, GAGE12J, ABCB11, DEPDC1, MS4A8, UCK2, MORN3, PTGFR, FAM170A, HSD17B4, KAT2B, PEBP1, KL, HRH4, RLBP1, PDK2, AOC1, SMIM10, CCKBR, SCTR, CFAP119, NEK4, FCER1A, PRAMEF5, SFTPA1, TBXA2R, THSD7B, RAI2, ETV5, SUV39H1, ANLN, TOP2A, DHRS12, SPAG5, FSIP1, NTRK2, ERCC2, PNMA2, ATP1A1, KRTAP19-5, RANBP1, BBS2, SKP1, EZH2, RDH5, TLCD4, ZFP92, RPS27L, C18orf54, ACY3, F9, DLX2, SOHLH1, FAM216B, KIFC1, TICRR, CT47B1, KIF23, FMO4, TOX3, SHISA2, FGF5, KLRF1, ERLN, IQGAP3, CBS, WFDC2, RNF128, TMEM9B, E2F2, CBARP, MTFR2, CCDC160, TMEM176B, MAP7D2, SMIM11, PCDH1, ALPG, ADAM28, PKMYT1, TMEM229A, ODAD4, NUTM2F, DPYS, RAB9A, RXFP1, DDX60, KRTAP8-1, CHEK1, LUZP4, LONRF1, SLC5A1, HAS3, SERPINB8, ADAM7, MANBA, ZNF750, KLHL33, MKI67, FAM3D, MAP6D1, ACKR2, PRAMEF6, URGCP-MRPS24, CALR3, RIMKLA, UHRF1, NUDT12, LRRC52, SKA3, MINAR1, GALNT17, CCDC170, AUH, SORL1, C8orf34, CLTRN, C16orf89, DDIAS, PPIL6, CARF, CYP1A1, CST5, TUBB6, KLK13, CDCA5, SLC25A47, ZNF229, TTLL9, STS, HROB, ARRDC3, ACRV1, TRIM61, TLR5, MYH13, NPR3, SNX30, KLC3, TASL, EIF2S3B, PRR11, USH1G, CTSH, ARHGAP24, ETV1, KPNA2, GALC, DYNLT3, MACC1, CCDC150, CYYR1, PRDM9, GPD1L, CHAF1A, GSN, CENPA, TMEM71, TBX1, MAPK8IP2, RAB36, NIPSNAP3B, POTEH, SLC25A14, CFAP90, TMEM202, SYT7, SPATA6, ITGA4, BTNL8, MGAT4C, TCEANC, CCDC125, CAPN8, OR1E2, CHGB, IGSF3, RETREG1, ATP1A2, SSBP2, CBX4, PIGR, DUSP9, TRPA1, NUF2, TEX13A, LIPM, MYBL2, B9D1, IMPDH1, SSX2, ALPP, AGGF1, IGIP, DCAF4L2, OR6C2, DGAT2L6, C1GALT1C1, AMIGO1, SPARCL1, PABIR1, CCRL2, ENKD1, PARP16, COQ10A, TMEM220, SPC24, JAM2, NDC80, DUOX2, CIP2A, TMEM221, SAR1B, BORCS7, HDGF, PLEKHS1, IFITM5, KY, MCC, LINGO2, TRMT2B, HOXD12, GPRC5C, NTRK3, KCNS2, MSRA, H3C7, DTL, TRAPPC2, EIF2S3, PPFIA3, KIAA1191, TMEM17, CDK15, PDE11A, AK7, HTR3D, HEXB, GUCY1A2, CCNH, YDJC, IFT81, SCN11A, ABCC6, KRT23, POU4F3, TTC19, HLA-E, IL33R, PTCHD1, ADRB2, TUBA3E, AADAT, FRMPD2, TAAR2, RCAN2, ARHGEF38, APOA2, SORBS2, DNAJB8, DAAM2, NRXN3, SERINC5, MAD2L2, SEMA3E, SHCBP1, GFM2, GFRA1, NPNT, KIF11, KLK11, BOP1, CACNA2D2, AGA, STIL, KRTAP19-3, DYNC2H1, PCCA, DNAJC28, XPA, AP1S2, RCOR2, KLF16, CLNK, HMG20B, RFC4, COX7C, GCNT3, SLC46A2, EFHC2, PRL, SIPA1L2, CEACAM19, PRDM16, ZSCAN4, EMC3, LCA5, CELSR3, MMD2, MAST4, ERAP2, SLC44A4, RIC3, CRIM1, YTHDC2, C5orf24, LRRC36, CAT, AQP5, FAM174B, MOCS1, EDA, NCMAP, HOXC8, RBL2, DRD1, UBE2C, LMNB2, CENPF, GPC4, TMEM232, IFT172, SLC15A2, CERKL, NHSL2, PCDHGA10, GREB1L, MAPK10, ARL15, KERA, ANKRD22, NDRG2, TBCK, TXLNG, MARF1, RAVER2, TTC23, SNX8, DGKK, ARHGAP40, ELAVL2, HSD17B2, BTF3, CETN2, GPR27, SLCO6A1, DLK2, MARVELD2, CPED1, TIGD6, PDSS1, HADH, RUMY2, DNAAF11, RUMY3, SOX6, SDC2, C5, PDE8B, HNMT, RUMY4, GPR139, TAS1R1, KRT27, DPYSL2, PUDP, OSR2, RNASEL, C12orf75, CDC6, PSG11, TCF21, RNASE4, CKMT2, KLRB1, KLK12, MXI1, SPTA1, VWA5A, CALCA, FNDC8, WEE2, ZNF296, KIF6, CASP1, GDF10, PANX2, SMCO3, F13B, CASP7, IAPP, FXYD3, TXNDC16, KIF4A, KLHDC9, NRTN, FAM227B, FREM1, NCAPH, ERAP1, SPATA6L, MYO1D, CLDN23, PARD3B, GUCY1A1, PCDHA11, SSX3, FAM47A, ANKFN1, PTPRD, MIS18A, KIF15, KIF20A, P3H4, LHX5, IKBKB, RORA, ZRSR2, ATP1A4, ARHGAP11B, FAM151B, ART4, HSPA6, C7, WWOX, OR51T1, RABGAP1L, CACNA2D3, ATAD2, DMXL1, CD40LG, TMEM187, ERICH5, ESRRG, KYAT3, ASB9, IFNLR1, GFI1B, CDCA3, ABLIM1, XAGE5, SLC52A2, TRPV4, COL6A5, MDGA2, BUB1, ZMYND10, UAP1, SLFN12, SGO2, CDR2L, ITPRID1, OBSL1, DUSP19, CHD9, BIRC5, VCF2, LRAT, ARSL, LIN28B, KCND3, MALL, ST6GALNAC6, XG, IQGAP2, TESPA1, TMEM150C, DSCC1, KRTAP19-2, RGS13, INSYN1, GLB1, CFAP107, USP51, NOXO1, NATD1, MELTF, EMB, CDC42SE2, SKIC3, ADGRD2, KDM5C, NT5DC1, TFG, DLG3, PURA, CMSS1, DNAI7, MS4A18, UBE2T, DIPK1C, ATP10B, CCDC13, HAO1, CCDC30, AQP6, AUNIP, CYP2U1, TPSAB1, KLK2, SLCO4C1, CES2, C10orf67, NKPD1, SNCG, AK9, ATP1B2, COQ7, UBXN2B, PTPRN2, TRIO, KREMEN2, SH3BGRL2, PLAC1, LPAR3, H2AC1, PRAMEF9, CHIC1, EXO1, SGCA, HSD17B11, RRM2B, NEK2, BRCC3, NPC2, NTN5, CHRNB3, FAM107A, PDCD2L, OSCP1, F2RL1, VCY1B, CMTR2, PLA2G4F, CEP55, NEFL, DRAM1, AP3M2, POLR1G, TTC23L, STXBP6, DTX4, CXCL17, GCNT4, SHC1, FAM241A, MACROD2, BKGD, KDELR2, TMEM163, DGKI, ZNF222, NME5, C1QTNF7, PKP1, SAXO2, TCTN1, SPTLC3, OFD1, TSLP, BTG1, KCNJ14, ZC2HC1C, PDZRN4, CCNP, DET1, ZHX2, RBPJL, DCDC2, NSA2, FOXK1, CCPG1, TXNDC11, DNAI2, AURKB, RSPH1, ARLN, TRAPPC13, APOA4, CRBN, ATP8A2, EPHB6, CLN5, NHS, HABP2, PHC1, KRT81, SULT1A1, NUP155, SLCO1B1, LRIG1, HS3ST1, FOXH1, NEU2, ULK2, SLFN5, OCLN, SUN3, BPIFB3, ANXA10, SP9, CC2D2B, MTBP, GTF2IRD2B, RUFY3, CEP120, CTPS2, CFAP68, TEDC2, TDRP, ARHGAP44, THRB, OR9A4, TENT5C, PRAMEF12, ARID3C, SRM, HSD17B12, SPMIP8, ENPP4, TMSB4X, ARHGEF28, TMEM37, RTL5, DELE1, BDH2, GYG2, LARGE1, B4GALNT4, CAGE1, DDN, POLR3G, ZNF33B, ACOX2, TMEM231, SLC40A1, UBA7, BTG2, CYRIA, MR1, SBSPON, KNSTRN, MIA2, CERT1, SPATA12, BCO1, CD300LG, IHH, ZNF705B, TSPY1, BEND5, HLF, CDY1, ETFBKMT, C16orf96, CIMIP2C, SERPINC1, PCM1, C4orf36, KCNK1, DCX, CIMIP6, EPO, TMEM98, ZCCHC10, FOXA2, SSR3, RMI2, PIP5K1B, SCOC, BORA, GABRG2, NXNL1, TEAD4, HELQ, FAM177B, REEP5, DBF4, DNAI3, TSPY2, MAGEC3, MELK, EDNRB, NHERF4, KCP, MIMS2, KPNA5, TMC5, C11orf24, SSTR1, B4GALT2, NAALADL2, PCBD2, SGO1, MAGEB6, KIF3C, SAMD15, IGBP1, LHX1, HJURP, OR11H4, PCDH11X, SOWAHA, PPM1L, ZDHHC15, TPSB2

Column: Table1.xlsx-Table_S8-Table_S8_The_identified_9_FAT1_mutation-related_genes_and_their_contribution_coefficients_for_LUAD_prognosis
Genes (9): MYLIP, FAM117A, LINGO2, IRX5, ENPP5, FLNC, ANLN, SLC47A1, ATP8A2
